Gene lists read by software from the paper's tables and supplementary files (Rummagene). Names were converted to human gene symbols, whatever the organism studied; row order is not kept.

Genes (14): DDX56, DDX24, DDX10, DDX51, DDX18, DDX46, DDX3X, DDX27, DDX39B, DDX6, DDX5, DDX20, DDX21, DDX17
Column: 12967_2024_Article_5930.nxml-Table_2-DEAD-Box_Helicase

Genes (14): DDX24, DDX56, DDX6, DDX51, DDX5, DDX27, DDX21, DDX39B, QPCT, DDX17, GC, DDX46, DDX18, DDX10
Column: 12967_2024_Article_5930.nxml-Table_3-Cancer

Paper: PMC11662784
